Source: Rummagene, which extracts columns of genes from supplementary tables. Genes are given as human symbols even where the study used another organism, and not in the table's order.

Genes (90): RAI14, IFIT3, MYLIP, SCG5, OAS1, EPCAM, FAM111A, SAT1, IFIT2, HOXD11, IFI44, CA2, ISG15, EPHA3, PRKD1, SLC6A15, BDNF, TWIST1, OAS3, TPD52L1, BEX2, PLSCR1, USP18, TCF4, LGSN, THSD4, PAGE4, FOSB, TANC1, BCL6, COL21A1, DHX58, CD24, IFI6, LIMCH1, SPP1, CYP24A1, PAK1, TCEA3, NECTIN3, DDX60, PARP9, PCDH17, MAN1A1, TM4SF18, APOE, COL11A1, SP110, LPAR6, FOS, COCH, HOXD1, OASL, BMP5, ADGRG2, SELENOP, DMKN, OLFML1, EPYC, DKK3, LUM, NAV3, CAV1, KIF21A, IFI27, LGI1, WDR86, MET, MPZL2, RRAGD, CDK6, ADGRG6, WIF1, HES1, DCN, STAT1, OAS2, MX1, NR2E3, PDK4, MEOX2, LRCH2, SAMD9, GREM1, SLC7A14, LRRTM4, CYP1B1, KERA, CRMP1, IFIT1
Column: oncsis201648x5.xlsx-Table_S2-Table_S2_The_top_50_and_bottom_50_differentially_regulated_genes
Caption: Click here for additional data file

Genes (264): CXCL1, CXCR1, TNF, CCL21, HGF, TNFSF18, IL2, TGFBR1, IFNLR1, CXCL12, BMPR1A, PF4V1, IL20, IL2RG, IL24, IL2RA, CXCL9, IFNW1, TNFRSF1B, IFNL2, CXCL13, IL19, IL7R, PF4, IFNAR2, IFNA16, PDGFB, CD40, IFNA17, LEP, IL11, CCR7, IFNGR2, CCL27, TNFSF10, IL13RA1, CCL8, CSF2RB, CCR4, CCL11, ACVR2A, IL17RB, TNFRSF13B, CXCL10, IL1RAP, IL17A, LIF, CXCL8, IFNA13, IL10, PRLR, IFNA14, IL21R, CCR3, IL2RB, TNFRSF13C, IL25, IL5RA, IL21, IL17B, EDAR, VEGFD, CXCR5, TNFRSF10C, TNFSF4, CD40LG, FLT4, IL15, VEGFB, FASLG, CRLF2, TNFSF14, TNFSF15, IL7, CCR6, CXCR4, INHBC, IL13, CCL20, CCL3L1, IL3, CXCL2, CCL3, CCL22, CXCL11, TNFRSF4, TNFSF13, IL22RA2, EGFR, VEGFC, CCL17, TNFRSF6B, CCL4, CSF3R, TGFB1, CCL28, IFNE, TNFRSF25, IL11RA, INHBB, CD27, GDF5, PPBP, CSF3, TNFRSF18, IFNA5, PLEKHO2, LTB, IL9, TGFB3, IL4, CXCL16, CCL2, CXCR6, MET, IL20RA, IL9R, CX3CR1, PDGFRB, CCL23, PDGFA, IFNA2, AMHR2, CCL7, IFNA8, EDA2R, NGFR, CXCR3, ACVR1, ACVRL1, TNFSF13B, CCL18, CSF1, EDA, IL23R, BMP2, KIT, CNTFR, CXCL6, TNFRSF8, TGFB2, TNFRSF1A, CCR9, IL10RA, TNFRSF10B, BMP7, TPO, GH1, IFNG, IL18R1, IFNA1, IL12A, CCL5, CCR8, CCL14, CSF1R, IFNGR1, OSMR, CCL16, KDR, KITLG, IFNA7, CCL3L3, XCL2, RELT, TNFSF11, TNFRSF12A, CCL4L1, TNFSF8, IL1R2, IL6R, MPL, CCR2, IL22RA1, CCL26, CCL15, LTA, TNFRSF10A, LTBR, IL3RA, FLT3LG, IL6ST, XCR1, XCL1, IL26, IL18, IL10RB, IL1A, CCL25, IL20RB, IFNA6, INHBA, GHR, TNFSF12, CSF2RA, CXCL3, CCR5, IL12RB1, CXCL14, IL12RB2, IFNA10, FLT1, IL22, CCL1, TGFBR2, CCR1, FAS, TSLP, IL15RA, IL1R1, PRL, IFNK, CCL4L2, IL5, IL6, TNFSF9, EPOR, CTF1, GH2, CX3CL1, IL1B, CCR10, IFNAR1, TNFRSF11A, IL4R, TNFRSF19, TNFRSF10D, FLT3, PDGFC, TNFRSF17, BMPR1B, IFNB1, TNFRSF14, BMPR2, CCL24, IL12B, IFNL1, CCL13, TNFRSF11B, IFNL3, TNFRSF21, OSM, IFNA4, CD70, TNFRSF9, LEPR, IL17RA, CSF2, IFNA21, EPO, PDGFRA, INHBE, CCL19, CNTF, AMH, ACVR1B, LIFR, EGF, ACVR2B, CXCL5, VEGFA, CLCF1, IL23A, IL18RAP
Column: oncsis201648x5.xlsx-Table_S4-Unnamed_1
Caption: Click here for additional data file

Genes (86): RPS6KB1, PRKCG, ERBB4, MAP2K7, ABL2, SHC3, PIK3CA, CBLB, PAK4, BRAF, STAT5A, CRK, NCK1, NRG3, MAPK1, EGFR, HBEGF, RPS6KB2, ABL1, AREG, PAK5, MAPK10, AKT1, MAPK9, PAK1, NRG1, CRKL, MYC, PIK3CD, NRG4, GSK3B, CAMK2G, PIK3R1, NRG2, PIK3R2, ERBB3, PRKCA, PIK3R5, MAP2K1, KRAS, PIK3R3, NRAS, SOS2, AKT2, CDKN1A, CAMK2B, CDKN1B, SOS1, EGF, CBLC, ARAF, GAB1, STAT5B, PAK2, TGFA, GRB2, HRAS, PRKCB, EREG, SHC1, PIK3CB, MAP2K2, MAPK8, ERBB2, CAMK2A, SHC4, PAK6, CAMK2D, CBL, BAD, BTC, RAF1, PAK3, MAPK3, NCK2, MAP2K4, PLCG2, ELK1, PTK2, JUN, PLCG1, EIF4EBP1, PIK3CG, SRC, SHC2, AKT3
Column: oncsis201648x5.xlsx-Table_S5-Unnamed_1
Caption: Click here for additional data file

Paper: PMC5399172
